Source: Rummagene, which extracts columns of genes from supplementary tables. Genes are given as human symbols even where the study used another organism, and not in the table's order.

Genes (5): KRT1 KRT14 KRT3 KRT7 OCA2
Column: ijms-13-06849.nxml--Peptides

Paper: PMC3397499
